Paper: PMC13538095
Source: Rummagene, which extracts columns of genes from supplementary tables. Genes are given as human symbols even where the study used another organism, and not in the table's order.

Column: Supplementaryfile1.csv--name; Supplementaryfile1.csv--shared_name
Genes (36): CCL13 CCL18 CCL20 CCL21 CCL24 CCL8 CD1C CD40LG CXCL10 CXCL14 CXCL16 CXCL2 CXCL3 CXCL6 CXCR2 DKK1 FCGR3B FGF16 FGF9 HBEGF IL2 IL6 ITGB2 LIF LOX MMP1 MMP13 MMP3 MMP9 MYC PF4 PPBP SELE SELL SPP1 TGFB2

Column: Supplementaryfile2.csv--name; Supplementaryfile2.csv--shared_name
Genes (35): AFP BMP7 CD24 CD44 CDKN2A CHI3L1 CTSB CXCR4 DEFA5 DEFB1 DEFB112 DEFB118 DEFB119 DEFB121 DEFB126 DEFB128 DEFB129 DEFB135 ENG ENTPD1 HSPG2 IL19 IL20RA IL22 IL22RA2 IL3 IL5 IL5RA LTA PLAUR PTGS2 PXDNL TIMP3 TSLP TYROBP
